Gene lists read by software from the paper's tables and supplementary files (Rummagene). Names were converted to human gene symbols, whatever the organism studied; row order is not kept.

Genes (17): TRPM6, HNF1B, CNNM2, PCBD1, FAM111A, CLDN19, TRPM7, SLC12A3, RRAGD, KCNJ10, ATP1A1, FXYD2, EGF, CLDN16, CLDN10, KCNA1, KCNJ16
Column: gfae134.nxml-Table_1-Gene

Paper: PMC11648962
